Paper: PMC10090498
Gene lists read by software from the paper's tables and supplementary files (Rummagene). Names were converted to human gene symbols, whatever the organism studied; row order is not kept.

Column: Table1.XLSX-Sheet1-Supplemental_Table_1_Pain_signaling_pathway_genes_identified_in_GSE67311
Caption: Click here for additional data file
Genes (113): LIF, TRPV4, NTRK1, CNR1, CCL2, TACR1, GRIK5, PLA2G1B, GRIA3, OPRD1, TRPV1, PKD1L2, PKD2, PKDREJ, GABRQ, SCN1A, GABRG3, KCNQ1, BDNF, TRPC1, CACNA2D1, P2RX4, CACNA1B, GRIK1, GABRG2, TRPC3, GABRB2, OPRM1, GABRD, GABRA5, TRPA1, SCN10A, CACNA1S, GABRR1, IL12B, KCNQ3, CACNA1G, GABRB1, SCN8A, GABRB3, GABRR3, TLR4, CACNA1H, PKD2L2, CACNA1F, CACNA1C, GABRG1, GRIA4, TRPV3, PTGS2, PKD1, GPRIN2, CX3CR1, GRIA2, PKD1L1, BDKRB2, ASIC1, PKD1L3, PKD2L1, GRIK2, KCNQ5, P2RX7, IL1A, KCNQ4, HTR3A, P2RX3, PRKD2, GRIN1, BDKRB1, GABRA6, CACNA1E, CNR2, NGF, HAX1, GRIK3, P2RY6, GABRP, P2RY14, SCN9A, GDNF, TRPC7, SCN11A, IL6, CACNA1D, P2RY12, IL12A, GRIK4, P2RY4, GABRA4, CACNA1A, TRPC4, GABRE, TLR2, TRPC5, TRPC6, GABBR2, P2RY2, P2RY13, TRPV2, GABRA1, ASIC2, TNF, GABBR1, GABRA3, IL18, P2RY1, OPRK1, GABRA2, CACNA1I, GABRR2, GRIA1, TRPM8, KCNQ2
